Paper: PMC9808448
Gene lists read by software from the paper's tables and supplementary files (Rummagene). Names were converted to human gene symbols, whatever the organism studied; row order is not kept.

Column: main.nxml--3A
Caption: limited, the logistic regression showed significantly higher levels of these markers in lumbar discs (**table 3**)  Results of linear regressionMarkerCD68CD3CD15CD163Arg1CD209CD40iNOSCD192
Genes (6): FUT4, CD40, CD68, CD163, CCR2, CD209

Column: mmc1.docx-0-Marker
Caption: Multimedia component 1
Genes (5): CCR2, CD68, FUT4, CD40, CD163
